Gene lists read by software from the paper's tables and supplementary files (Rummagene). Names were converted to human gene symbols, whatever the organism studied; row order is not kept.

Genes (9): AKT1, CD19, CD8A, CTLA4, FOXP3, KIT, NCAM1, NFKB1, PTEN
Column: main.nxml-Table_1-Gene

Paper: PMC12356445
